Paper: PMC6138666
Source: Rummagene, which extracts columns of genes from supplementary tables. Genes are given as human symbols even where the study used another organism, and not in the table's order.

Column: 41398_2018_246_MOESM3_ESM.xlsx-Sheet1-Table_S2_Genes_with_a_gene-based_p_0_05_from_association_analysis_of_SAD_versus_healthy_controls_sorted_by_p-value
Caption: 2×10−6. The strongest gene-level association evidence was, again, for ZBTB20 (p = 8.0×10−5, Table **S2**)  Table S2
Genes (949): TMEM132B, ADCYAP1, BDNF, UQCRQ, ETNK1, SAMD11, H3C1, IZUMO3, MPHOSPH10, PRRC1, KRTAP10-11, IL1R1, CCZ1, SELENBP1, OR51L1, AGFG1, SLC39A11, TPBGL, CDO1, CRTAM, PRSS16, FTCD, USP33, DLAT, HECW2, HS6ST3, NALF1, ADCY3, SNX9, SCNN1G, NCAM1, DMRT1, ORM1, HLCS, CABLES1, WNT2B, CRYAB, ZNF570, MMRN2, SPATS1, TAS1R1, ZNF763, LDB3, SORBS2, CHGB, LARS1, RASSF10, TARS1, ARHGEF17, EHMT1, ABR, ECSCR, GTSF1, FNDC11, TRIM4, DMRT3, TENM3, GABRG3, GNAT2, ALK, IFNAR2, MTRFR, POLR2H, CCL2, ADAMTS2, DNAH6, VAV2, CEACAM18, DLX2, DCHS1, KANK1, SBDS, SAMD12, NCDN, GDF9, SAP25, SHLD2, EXOC2, ALDH18A1, ALPK3, BTN3A1, SLC25A21, PSMD2, NYAP1, MIGA1, CDKN1B, ARHGEF10, AKNA, BDH1, METTL1, PEBP4, ALX4, NPIPA8, ATP8B1, NELL2, ZNF324B, CCDC60, TMPRSS15, IL17A, LHX5, ZFPM2, CACNB2, GPX6, STIM2, IL36R, BFAR, RSPH10B, PRKD2, OR2A5, HYDIN, FGD4, TP63, ABL1, NUDT3, BTN3A3, TMEM45B, TUSC3, RPS5, PCGF5, PLEKHG1, GATAD1, PTPN2, CCL7, ASTN2, SRP68, KLB, LAX1, CCDC70, EXT2, UNC45A, RPS10-NUDT3, OR4E1, PPP3R1, TMEM190, HHLA1, TOM1L1, CDC42EP4, CDK2AP1, VPS53, NUPR2, IMPG1, TIAM1, ZNF641, SLC27A5, PSENEN, TRABD2A, XYLT1, SP110, VAX2, FNBP1, NCOA4, PDE4A, PAX7, ARID5A, USP36, TSC22D4, SLC4A7, APP, ZNF518A, IGF2BP3, PITPNM2, RNASE4, TNFSF10, MAK16, CFAP77, DCN, NTMT1, HEPACAM, ADRB2, NEK10, H4C2, COLEC11, DLC1, COL5A1, GSDMC, H1-7, TRPV1, FAM168A, SCHIP1, MMP26, FLG2, C19orf12, NRG3, MEGF9, PIH1D2, FAM24B, CNTNAP5, RGSL1, KCNJ1, TOX2, TMEM272, RUMY1, UMAD1, SLC6A15, PDE3A, TGFBR3, TMEM125, GZMH, XDH, PPP4C, AP2M1, SCLT1, KCNA2, CKMT1A, OR1M1, LGALS3BP, OR7G2, CTNNAL1, RHOB, FBXL6, FGFBP2, TMEM135, ZAN, TSPAN32, CLCN2, TPTEP2-CSNK1E, MORN3, METTL26, CCDC63, H2AC7, SLC28A1, EVPL, SLC9A9, LIN37, C11orf21, DOP1A, ELMO1, SPAG17, FRAT1, MYBL2, SPATA31F1, BCAP29, TNFRSF8, SRBD1, SNRPD1, REV3L, TRMT112, ARHGAP32, ORC4, ESCO1, VCF1, RIPPLY3, DDX42, MIPEP, GLUL, UBASH3B, GABRP, TET1, RPS6, NFE2L2, SLC35G2, RNF122, NPAS3, ADRB3, CEP97, CHRD, CYP27B1, CREB5, RIMS1, CCDC33, HINT1, SYNE1, ACOX2, VWA5B2, SMAD5, EBAG9, MEGF10, PRIMA1, ASH2L, MCC, KMT5C, HIC1, DDX17, CD14, CELF4, C2CD5, NSG1, STARD13, AMPD2, CCSER1, SRRM1, ST7L, TMEM35B, PRAMEF1, PKD2L1, C10orf71, H2AC13, TZMP1, KCNJ8, BTN2A2, TXNDC2, NXF1, NUTM2A, CCNE2, ZNF324, RTKN2, BTN2A1, DGKI, SYK, SCIN, KCNJ3, NRGN, OLFM3, ATP6V1A, TSPAN19, C6orf58, CTNS, CC2D2B, ADGRB2, BIK, FHOD3, GPR158, ZNF362, KRTAP12-2, TEDDM1, COL5A2, ANG, TNFRSF1B, UGGT2, KCTD6, LPCAT1, GDPD3, ARL14, SGCZ, BMP6, ANP32D, HRCT1, HSPA14, H4C4, LRRC37A3, METAP1D, NPNT, TCTN3, VWC2, DIS3L2, BLOC1S2, CEACAM4, KANK3, GLUD1, SGK2, ZNF446, MAML3, CSNK1E, ENGASE, P4HA2, KEAP1, ING3, VSIG2, CYP3A43, CLEC19A, TSSK1B, PIGU, ARHGAP19, GSTM2, GHSR, NPPC, ANKRD7, ARHGAP26, SNRNP200, ANP32E, RRAGC, PTPRN2, KCNA6, THPO, GTPBP1, ATRN, H4C14, COXFA4, CA8, RELT, AQR, DEFB1, OR4E2, DOK6, IFNA1, H1-1, LSM8, H4C15, SARDH, ZFP37, NSMCE1, OR6B3, FRAT2, HMGN4, P2RY6, NOL9, GRAMD1C, USP31, PXMP4, MRPS28, SORCS3, ISL1, TMEM132C, CCDC15, MSMB, PRUNE2, PPP1R2, POU4F3, PKDCC, HSPB2, JHY, ADAT2, TRAPPC9, FKRP, PHC2, ITGBL1, CAPZA1, FAM13C, CRYGC, ADAMTS15, CD320, KCNJ5, DVL3, SAMD4A, MMS19, CYP3A7, YPEL3, H4C5, C4orf33, ZBTB20, SPATC1L, PTPRE, MYL5, SIRT1, RPH3AL, SUGT1, GNAS, TSPAN18, SLC28A3, PIEZO2, PCDH15, PSMG2, ARMC2, TBC1D2, ADAM8, BRD3, ZNF786, SRMS, IFT52, SIAH2, KCNH6, IL11, FAM234B, CLSPN, ESRRA, COL9A3, ZNF18, UNC5B, H2AC25, AGFG2, KRTAP12-1, AFAP1, SDK1, EDIL3, UPK2, COX6B2, FAM25A, FUBP1, NOS1AP, CAP2, GJC3, MSI2, COX11, HIVEP3, ATP5PO, IQCJ-SCHIP1, RBM17, PPP1R9A, QTGAL, RAVER2, CRYGB, FER, SMU1, HNRNPA1L2, PHF14, DRGX, PCSK5, TMSB10, ARRDC2, FLG, JOSD1, ABT1, LGALS14, PAQR5, SPDYE3, CIAO1, RASGRF1, CAVIN3, CRYGD, BLNK, KIF16B, DOLPP1, MYOM2, EEF1AKMT3, ANKRD28, GRAMD1B, UBR3, LRCH4, H2AC8, CORO2A, CABYR, ABITRAM, PRR21, ATXN10, TAF1L, PLEKHM3, CCDC88B, HHIPL2, NAGK, ACER3, WFIKKN1, SLC4A4, C21orf58, PRSS37, STARD7, PGS1, PSMB2, F5, EMP1, TCIM, TADA2A, HOMER1, C1orf216, ATP5MGL, AVIL, TMC6, ADCY5, MTUS1, COL26A1, SPATA13, LYPD1, TRIM14, KRTAP10-12, GSTM4, DUSP4, TCTN1, TTI2, MRTFB, NR5A2, RNF187, GARIN5B, STX5, C1QTNF1, GAL3ST4, SIDT1, MAPK3, RNF225, PPP1CC, ZNF540, A3GALT2, LMCD1, RAPGEF5, LONRF1, ZBTB48, H3C15, PRDX5, CLEC2D, TMEM218, CRLF3, LAPTM5, GOT1L1, CATSPERZ, JAK1, LEKR1, TLE4, COG1, BTAF1, TLK2, NDUFA2, ACLY, SIRT7, RORA, NFASC, VWF, MYO16, PLAC8L1, HTR5A, TMEM238, CNTN6, TSPO, DCLK3, SHISAL1, NFKBIE, VWA3A, ZFP36L1, RASGRP3, APOD, CCDC146, CAMK2A, H2AC4, HSP90AB1, PSMB4, CGN, H2BC13, WDR75, SDSL, C13orf42, ZNF146, TRMT10C, TSFM, TCP11L2, HVCN1, OR10G2, DLG2, CANT1, ZNF584, RSRC1, SUV39H2, LINGO2, KIAA0319L, STRN4, ARHGEF5, ZNF132, NOBOX, LZTS2, GIPC2, DNAH3, CAMK1D, FBXO24, TCFL5, SERPINE2, EPG5, H2AC18, MKI67, HELZ2, SMG6, NPIPA7, USP46, FGFBP1, PVRIG, ETV1, MCAT, TIPARP, ITGB8, OR8S1, ADAMTS12, DHX35, YKT6, NPB, TCF7L1, TMEM127, C11orf96, ARL4A, NADSYN1, H3C2, STX11, NGLY1, DGKG, SPOPL, NDUFB6, DOCK8, KDELR3, PKHD1L1, SLC49A3, UBAC1, ZFP1, SHE, LRRC10, ITPR1, TMC8, SLC37A2, DOCK1, WSCD2, SOX5, HDDC3, TBX6, TMEM51, MCM3AP, SLC12A7, NUP155, CRIM1, EIF2B5, PARP8, KIF1A, POLD3, NDUFA10, WDR7, TMEM167A, CLK4, METTL6, LYLDT1, EDN2, CHODL, MCEE, SLC29A4, BMPR1A, SLC35B2, SLC7A2, ZNF543, SFPQ, CAMKMT, PPP6C, TMEM178B, STXBP4, CUZD1, IL40, KCNK13, L3MBTL1, CYP3A5, ABHD3, ATXN1, PCOLCE, PCNP, SPAG16, GRIA2, OCM, KCNA10, IFNA8, PITX1, DNAJC12, TMEM245, PLCG2, ZMYM6, GSG1, FAM20B, SLC24A2, CAMK2B, SP1, DLX1, RAP1GAP2, FAM131A, NRF1, TNRC18, DGKB, H2BC26, RPP40, RAB40C, KCNT2, TOR3A, GREB1L, OPCML, KIAA1217, FGGY, NALCN, MYCBP, THSD4, H2BC18, OR2Y1, PLA2G10, CFHR4, SPTBN1, MIGA2, GPR61, POGZ, OR2S2, ZNF267, GOLGA8J, A4GALT, CDH7, R3HDM2, CDR2, DIPK1C, EPHB4, MRPL44, TPO, RPL14, TMEM184B, OR2AE1, DYSF, KRTAP12-3, CNMD, RGPD5, EAF1, SLC26A7, METTL2A, NPHP4, CD70, CFAP68, RAB31, EEF2K, FCGR1A, ZBTB45, GZMB, FDXACB1, KCNAB2, HSPB6, C11orf52, ERICH6, ACVR2A, CYP3A4, ZNF69, POLR3E, SYN3, ANKRD30A, STAG1, H2AZ2, RETREG1, ZNF638, TOPORS, DGAT1, KLHL11, H2AC16, PROSER3, VANGL1, ARPC5L, RBM27, CCDC90B, TIMM23B, ATP2B4, FLRT2, MBD5, MANBAL, SHPK, STING1, EIF4G1, OTUD7B, TFAP2E, SRCIN1, TMEM40, OR6B2, ZKSCAN1, HIVEP1, ATP6V1B1, BTN3A2, KCNQ3, TMC2, PDE9A, PDSS1, MAL, ZNF770, BEST3, AMHR2, TPBG, UBTD1, SLC52A2, NDUFA7, DDX43, WFS1, LRRIQ1, CATSPERQ, FHIT, H3C13, STAG3, TMEM223, TEC, SEC61G, ZDHHC17, RARB, TRPC7, SNTN, FRRS1, GNAI3, MAN2A2, ADRA1D, SLC25A37, SCRT1, MYO3B, TOMM22, ADGRL2, ADGRA1, CYP3A7-CYP3A51P, ORM2, CPNE3, MRPL46, DHCR7, RAP1B, NPIPB15, SLC35F3, ANKRD30BL, DUS4L, SLC29A1, CLGN, THSD7A, RPS28, RBM47, ARNT2, CRHBP, DCAF7, TMEM215, IKZF2, ZNF208, CDC42BPA, ASIC2, TUBGCP2, POU6F1, DLGAP4, ZZZ3, MYO18A, H3C14, NOSTRIN, EIF2B2, LRRC20, DIXDC1, PPY, AZGP1, KLHL10, TSPEAR, SIGLEC12, PCYT2, LSS, ATG12, MRPL17, IL21R, RBM38, GCK, LRRC38, ITSN1, DHRS2, MEGF6, ZNF571, H3C4, TEFM, TSPYL5, H4C1, NAA50, PARN, PDGFRL, SUSD5, C9orf50, RSPH10B2, FBXW2, PRPH2, AGPAT4, SCAI, SPAAR, GORAB, GPC2, KRTAP12-4, TMEM179B, TFCP2L1, H3C6, HUS1, ZNF511, TCF15, NUTM2D, UBR2, STX18, USF3, DLGAP1, TSKU, GSTM1, ZNF700, PCNT, C1orf210, E2F1, RGS10, NEFM, ZNF793, CLC, BTN1A1, PDHX, GOLGA1, CLDN23, H2AC19, DNA2, C1QTNF9B, PFKFB3, EML1, SHB

Column: 41398_2018_246_MOESM4_ESM.xlsx-Sheet1-Table_S3_Nominally_significant_ZBTB20_targets_from_association_analysis_of_SAD_versus_healthy_controls_sorted_by_p-value
Caption: candidate target gene group, but not for the remaining nontarget genes (Fig. 2). Table **S3**  Table S3
Genes (32): FRRS1, ZFPM2, CDK2AP1, SAMD4A, PTPRE, SYNE1, SLC4A4, ITPR1, DUSP4, CRIM1, ACVR2A, IKZF2, LINGO2, CABLES1, ETV1, SCHIP1, TSPAN18, ASTN2, ZDHHC17, HIVEP1, SYN3, RIMS1, TLE4, CDH7, RASGRF1, ITSN1, SPATA13, FAM13C, TENM3, NRG3, H2AC25, KMT5C

Column: 41398_2018_246_MOESM5_ESM.xlsx-Sheet1-Table_S4_SNP_coverage_in_previously_reported_candidate_genes_on_arrays_and_imputed
Caption: from 4 to 19%, imputation greatly improved the coverage of these SNPs (89−97%, Table **S4**)  Table S4
Genes (6): OPN4, PER2, SLC6A4, HTR2A, NPAS2, BMAL1
